Paper: PMC6902008
Gene lists read by software from the paper's tables and supplementary files (Rummagene). Names were converted to human gene symbols, whatever the organism studied; row order is not kept.

Column: Table_1.xlsx-LA1-Unnamed_8
Caption: and indel variants in high LD (r2 > 0.8) with the SSC6 haplotype ( **Table S1**)  Genomic variation in high LD with the SSC6 haplotype  Click here for additional data file
Genes (79): PPP5C, CYP2B6, DYRK1B, GNG8, NUMBL, RCN3, RSPH6A, HIF3A, PRX, COQ8B, SLC1A5, AXL, MARK4, ZNF404, FOXA3, STRN4, SLC8A2, ITPKC, QPCTL, CKM, SHKBP1, SPTBN4, ERCC1, ERICH4, MEIS3, SERTAD1, NOVA2, ACTMAP, GPR4, ZNF233, SMG9, SYMPK, MEIOSIN, ZNF234, TRAPPC6A, PRR19, CD37, DMWD, ERCC2, GRIK5, VASP, PHLDB3, FOSB, CD79A, LYPD4, CD177, CCDC97, C5AR1, PPP1R13L, LIPE, LYPD3, C19orf47, PLAUR, KLC3, EXOSC5, ARHGAP35, ZNF546, LIG1, B9D2, BICRA, AP2S1, RTN2, CCDC61, HNRNPUL1, NPAS1, RELB, OPA3, TGFB1, ZNF526, TBC1D17, SAE1, CYP2S1, MYPOP, ATP1A3, LTBP4, CEACAM19, KPTN, CEACAM16, XRCC1
